Paper: PMC8210301
Gene lists read by software from the paper's tables and supplementary files (Rummagene). Names were converted to human gene symbols, whatever the organism studied; row order is not kept.

Column: zcaa035.nxml--Host_gene
Caption: to validate that rRNA hypomethylation was of clinical relevance to DLBCL. Our sample comprised **1**  List of the 2′-O-Me sites most affected in DLBCLRABGGTBRC3H2RPS12RPL3SNHG26GNL3CCAR1RPL13AAP1B1PRPF39RPL5RPS8GAS5
Genes (11): GNL3 PRPF39 RC3H2 AP1B1 RPL13A RPL5 CCAR1 RPL3 RPS12 RPS8 RABGGTB
